Source: Rummagene, which extracts columns of genes from supplementary tables. Genes are given as human symbols even where the study used another organism, and not in the table's order.

Genes (7): ABL1, APBB1, ATM, BAP1, BARD1, BRCA1, BRCC3
Column: 42003_2026_11334_MOESM1_ESM.pdf-0-Unnamed_0; 42003_2026_11334_MOESM2_ESM.pdf-1-Gene_names

Genes (7): CHEK2, EYA1, EYA2, EYA3, EYA4, H2AX, H2BC15
Column: 42003_2026_11334_MOESM1_ESM.pdf-0-Unnamed_1; 42003_2026_11334_MOESM2_ESM.pdf-1-Unnamed_0

Genes (7): H2BC17, H2BC21, H2BC5, H2BC6, H2BC8, H4C13, H4C6
Column: 42003_2026_11334_MOESM1_ESM.pdf-0-Unnamed_2; 42003_2026_11334_MOESM2_ESM.pdf-1-Unnamed_1

Genes (7): KAT5, MAPK8, MRE11, NBN, NSD2, RAD50, RNF168
Column: 42003_2026_11334_MOESM1_ESM.pdf-0-Unnamed_3; 42003_2026_11334_MOESM2_ESM.pdf-1-Unnamed_2

Genes (7): RNF8, SMARCA5, SUMO1, TP53, TP53BP1, UBB, UBC
Column: 42003_2026_11334_MOESM1_ESM.pdf-0-Unnamed_4; 42003_2026_11334_MOESM2_ESM.pdf-1-Unnamed_3

Paper: PMC13768344
